Paper: PMC5575875
Source: Rummagene, which extracts columns of genes from supplementary tables. Genes are given as human symbols even where the study used another organism, and not in the table's order.

Column: v1.xml-Table_2-Gene
Genes (20): KCNA1, KCNA2, KCNA3, KCNA5, KCNA6, KCNB1, KCNC1, KCND1, KCND2, KCND3, KCNJ11, KCNJ12, KCNJ2, KCNJ4, KCNJ8, KCNMA1, KCNN3, KCNN4, KCNQ4, KCNS3

Column: v1.xml-Table_3-Gene
Genes (6): ITPR1, ITPR2, ITPR3, RYR1, RYR2, RYR3
